Paper: PMC9588199 (part 3 of 3)
Gene lists read by software from the paper's tables and supplementary files (Rummagene). Names were converted to human gene symbols, whatever the organism studied; row order is not kept.

Column: NIHMS1839197-supplement-2.xlsx-Table_S1D_Discussion-Discussion
Caption: features of S4 cells are genes associated with non-sensory epithelium cells (Figures S1B–S1D and **Table S1A**)
Genes (61): ATOH1 CACNB2 CDH1 CDH2 CDH23 CHRNA10 CIB2 CLDN1 COL11A1 COL14A1 COL4A4 COL8A2 COL9A1 CTBP1 CTBP2 DLL1 ERC1 GJB2 GJB6 HES1 HES5 HEY1 HEYL ITGA2 ITGA6 ITGB8 JAG2 KCNG4 KCNQ2 KCNQ5 LHFPL5 LRTOMT MYC MYO15A MYO7A OTOA PCDH15 RIMS2 SCN3B SNAP91 SOX10 SOX5 SOX6 SOX8 SOX9 SPARC STX12 STX1A SYT12 SYT14 TECTA TMIE TMSB4X TSPAN13 TSPAN15 TSPAN5 TSPAN6 USH1C USH1G VAMP7 VCAN

Column: NIHMS1839197-supplement-3.xlsx-Table_S2_Figure_7C-Figure_7C_SC_extrastriolar_Type_II_HC_Differential_expressed_genes_transcription_factors_deafness_genes
Caption: (Figure 7B). Gene expression dynamics clustered into four significantly different groups (Figure 7C and **Table S2**)
Genes (143): ACBD7 ACTB ADGRG6 AGPAT3 AGR3 AGRN ALDH1A3 ANTXRL ANXA2 APLP2 APP ARHGEF28 B4GALT4 BRICD5 BSG BTG1 CD151 CD82 CDH2 CDO1 CERS4 CGNL1 CLCA2 CLDN1 CLDN9 CNN3 CNP COBLL1 COL11A1 COL14A1 COL4A4 COL8A2 COL9A1 COLEC12 COMT CPAMD8 CSRP2 CTSV CYP1B1 CYP2D6 DDIT4 DKK3 DNAJC3 DSG2 DUSP1 DUSP6 EFHD1 EGFL6 EGR1 EPAS1 EPCAM EZR F3 FADS2 FLNB FRZB GAS2 GGT1 GIGYF2 GJB2 GJB6 GPR37L1 GSN GSTA2 HEG1 HES5 HEYL HHATL HSP90B1 HTRA1 ID2 IFITM3 IGFBP7 ITGA2 ITGA6 ITGB8 JAG1 KCNJ16 KRT19 KRT7 LAMP2 LCAT LPAR1 MATN4 MDK MLC1 MMP2 MPZL2 NFIB NMRAL1 NOTCH1 OTOA OTOGL OTOL1 OTOP1 P4HB PAK1 PAQR8 PCDHGC3 PDGFRL PDIA4 PLD1 PLIN2 PLOD2 POF1B PSAP PTPRF PTTG1IP QKI RAB4A RBBP8 S100A6 SALL3 SCG5 SERPINE2 SERPINF1 SERPINF2 SF3B3 SH3BGRL SLC1A3 SLC35F1 SMARCC1 SMOC2 SORL1 SOX10 SOX8 SPARC SPECC1L SPRY1 SPRY2 SULF2 SYNE2 SYNM TECTA TGFB2 TIMP2 TMEM123 TMSB4X UACA UXS1 WLS ZBTB20 ZHX3

Column: NIHMS1839197-supplement-3.xlsx-Table_S2_Figure_7C-Unnamed_5
Caption: (Figure 7B). Gene expression dynamics clustered into four significantly different groups (Figure 7C and **Table S2**)
Genes (466): ABCF2 ACBD3 ACOT8 ACTR1A ACTR3 ACTR6 ADAMTS12 ADCY3 ADH5 ADH6 ADPRHL1 AK2 AKAP17A AKR1A1 ALDH9A1 ANAPC4 ANKMY2 ANKRD60 AP1AR AP1B1 AP3S1 ARFRP1 ARHGAP17 ARMC2 ARPC3 ARPC4-TTLL3 ARPC5 ASS1 ATOH1 ATP2B2 ATP5MC3 ATP6V1E1 AVL9 BAG5 BAZ1B BAZ2B BBIP1 BBS5 BCL2 BORCS7 BORCS8 BTBD10 BTF3 BTG2 C1QBP C1QTNF4 CALM1 CALM2 CCDC13 CCDC167 CCDC43 CCDC88C CCNJ CCT7 CCZ1 CD47 CDC42EP4 CDCP2 CDKL1 CEP170 CETN2 CFAP20 CFAP251 CFAP44 CFAP61 CHRNA1 CHRNA10 CHST9 CHURC1 CIRSR CISD1 CISH CLK1 CLN6 CLRN1 CNIH1 COX6C CPSF3 CRIP2 CRYZL1 CSGALNACT2 CSRNP3 CSTF2 CTHRC1 CTSH CUL1 CYB5B CYCS DCAF12 DCAF13 DCK DCLK1 DDX31 DDX41 DDX49 DECR2 DERA DIXDC1 DLK2 DLL1 DNAAF6 DNAJA1 DNPEP DOHH DOT1L DPH3 DPP7 DRC1 DRG1 DTNBP1 DTWD1 DUSP14 EAPP ECI1 EFHC1 EIF2B2 EIF3A EIF4EBP1 ELOVL2 ELP2 EML5 ENDOG ENOPH1 EPB41 EPS8 ESD EXOC1 EXOC7 EXOSC1 EXOSC7 FAF2 FAM168A FAM3C FASTKD4 FBXO22 FDFT1 FDPS FEZ2 FGF10 FKBP1C FKBP7 FMR1 FNDC3A FUBP1 GATAD1 GEMIN2 GET4 GFM1 GGCT GLB1L2 GLRX3 GLT1D1 GMPPB GNAI2 GORASP2 GPATCH11 GPN2 GPS1 GRXCR1 GTF2A2 GTF2F2 GTPBP4 H2AZ1 HARS1 HIPK2 HIPK3 HLCS HMG20B HMGB3 HMGN5 HMOX2 HNRNPM HNRNPU HPCAL1 HPS3 HS3ST5 HSPA2 HSPB9 HSPD1 HYOU1 IDI1 IFT22 IFT27 IFT38 IFT46 IFT57 IGSF21 ILF2 IQCK ISCA1 ITPK1 JAG2 JUP KARS1 KCNA4 KCNB2 KCTD7 KIAA0513 KIAA1191 KIAA1549 KLHDC2 L3HYPDH LAMTOR5 LANCL2 LDAF1 LEPROTL1 LINGO3 LIPT2 LMO1 LRRC46 LRRC73 LSM10 LYSMD2 LZTR1 MACROH2A2 MALSU1 MANF MAP1LC3A MAP2K5 MAP3K19 MAP4 MAPK10 MAPK6 MAPK9 MAPRE1 MARCKS MATR3 MCF2L2 MCOLN3 MCRIP1 MCTP1 MCTS1 MDH2 MED10 MED12L MED27 MGMT MIEF1 MIEN1 MINDY4B MKKS MKRN1 MLF1 MMS19 MRPL32 MRPL33 MRPL42 MRPL47 MRPL51 MRPS11 MTCL2 MTFR1 MTPN NACA NAV2 NBEA NCAM1 NCBP2 NDUFV1 NEK10 NFIA NFU1 NHERF2 NHLH1 NHLRC2 NHSL1 NMD3 NME2 NME3 NME5 NME7 NMRK2 NOB1 NOL11 NOL8 NONO NOP16 NR4A3 NREP NRG4 NSG1 NUCKS1 NUDCD1 NUDT16L1 NUDT7 NUP62 NXN OAZ1 OCIAD1 OGFOD1 OGFOD3 ORMDL1 PABPC1 PAFAH1B2 PAIP1 PALLD PCDH15 PCYOX1L PDHB PDRG1 PES1 PGD PGLS PGM2 PHYH PICK1 PITPNB PLAA PLCXD3 PLEKHB2 POLR1D POMGNT2 POMP POP5 PPA2 PPM1H PPM1K PPP1CB PPP2CA PRMT9 PSMA2 PSMA7 PSMB2 PSMC5 PSMC6 PSME3 PTBP1 PTGES2 PWP1 PXMP4 RAB11FIP1 RAB36 RAC3 RAVER2 RBKS RBM19 RBM25 RBM5 RDX RERG RETREG3 REXO2 RFWD3 RHBDD2 RIMS2 RNPS1 RPE RPL12 RPL27A RPL7L1 RPSA RSBN1L RSRC1 RSU1 RTCA RUNX1T1 SARNP SCHIP1 SDCBP SDF4 SDHAF3 SEC13 SEH1L SEPTIN8 SETD7 SF3A3 SGF29 SGPP2 SIKE1 SKIC8 SLC25A32 SLC25A39 SLC35B1 SLC7A6OS SMARCB1 SMIM20 SNAPC5 SNRPD1 SNRPF SNX12 SOCS3 SPRYD7 SSBP2 ST3GAL6 STARD4 STARD5 STAU1 STK32A STMN1 STRAP STT3A TBL1XR1 TCHP TDRD3 TEKT4 TFG TGFBRAP1 TGIF1 THAP4 THOC5 THRAP3 TIMM10 TIMM22 TIMM23B TJP1 TM2D3 TMEM106C TMEM132B TMEM138 TMEM183A TMEM184A TMEM9 TNIP1 TOX TPM1 TRA2A TRIAP1 TRUB1 TSPAN5 TSPO TTC12 TTC19 TTC8 TUBB4B TUBG1 TXNDC9 TYW1 UBE2B UBE2J2 UBE2L3 UBE2T UBR3 UCHL1 UCHL5 UGDH UROD UROS USB1 USP16 UTP15 VAPB VGLL4 VHL VOPP1 VPS25 VPS29 VPS72 VSIG10L WAC WBP4 WDFY2 XBP1 XPNPEP1 YBX1 YBX3 YPEL1 YPEL5 ZCRB1 ZDHHC13 ZFAND4 ZFYVE19 ZFYVE21 ZMPSTE24 ZNF516 ZNF639 ZSWIM7

Column: NIHMS1839197-supplement-3.xlsx-Table_S2_Figure_7C-Unnamed_10
Caption: (Figure 7B). Gene expression dynamics clustered into four significantly different groups (Figure 7C and **Table S2**)
Genes (701): A4GALT AARSD1 ABCA3 ABCA5 ACADL ACAT1 ACO2 ACOT13 ACOT7 ACSL4 ACTG1 ADCYAP1 ADGRV1 ADIPOR1 AFDN AGBL4 AGPAT4 AHSA1 AIFM1 AIMP1 AIMP2 AK1 AK8 AKAP9 AKNAD1 AKT3 AMIGO2 AMPH AMY2A ANAPC13 ANKRD24 ANKRD44 ANKRD46 ANO2 ANP32A ANXA4 AP2A2 AP3B2 AP3D1 AP3M2 AP3S2 APBA1 API5 APOO ARID3B ARL13B ARL14EP ARL2BP ARL6 ARL6IP1 ARL6IP4 ARL6IP5 ARMC1 ARNT ARPP19 ARRDC1 ATG3 ATP1B1 ATP2B1 ATP5F1C ATP5IF1 ATP5MC1 ATP5MF ATP5MK ATP5PB ATP5PD ATP6AP2 ATP6V0A1 ATP6V0B ATP6V0C ATP6V0D1 ATP6V0E2 ATP6V1B2 ATP6V1C1 ATP6V1G1 ATP6V1H ATP8A2 ATP8B1 B4GALNT3 BAALC BAG3 BAIAP2L2 BASP1 BCL7A BDNF BEGAIN BEND7 BMP2 BPIFB6 BRSK2 BTNL2 BUD31 CAB39L CABP1 CACFD1 CACNA1D CACNB2 CADM2 CALB2 CAMK1D CARHSP1 CAST CASZ1 CBLN2 CCDC107 CCDC177 CCDC25 CCDC39 CCDC90B CCT2 CCT4 CCT6A CCT8 CDH23 CDK5RAP2 CEBPZ CERKL CERS5 CFAP126 CFAP144 CFAP43 CFAP52 CHGA CHGB CHMP3 CHN1 CHRNA9 CIB3 CITED4 CKB CLCN1 CLCN3 CLIC5 CLINT1 CLRN2 CLTB CLXN CMAS CMTM4 CNKSR2 COA3 COG2 COL13A1 COMMD4 COMMD9 COPS2 COPS9 COQ2 COQ6 COQ7 COX19 COX20 COX4I1 COX5A COX7A2 COX7B COX7C COX8A CPEB4 CRABP1 CREB5 CREBL2 CREG1 CREG2 CRYBA4 CSPP1 CUTA CXCL14 DACH2 DARS1 DAW1 DCDC2 DCLK2 DDRGK1 DDX1 DDX19B DENND5B DENR DGKI DLG2 DNAAF11 DNAH5 DNAI1 DNAI2 DNAJA4 DNAJB12 DNAJB13 DNAJB6 DNAJC12 DNAJC15 DNAJC5B DNAL4 DNER DOCK3 DOLPP1 DPCD DPP6 DPY30 DRC11 DRC8 DTD1 DUSP19 DYDC1 DYNLL2 DYNLRB1 DYNLT1 DYNLT2B EBAG9 EEF1A2 EFCAB10 EFCAB6 EHD3 EIF2B3 EIF2S3 EIF3D EIF3I EIF4A3 EIF4E2 ELAVL1 ELFN1 ELMOD1 ELOVL4 EMC2 EMC7 EPHA5 ERC1 ERC2 ERICH3 ERP29 ESPN EXOSC2 EXOSC8 EYS FAIM2 FAM107A FAM107B FAM168B FAM169A FAM32A FARSB FBRSL1 FBXO28 FBXO32 FBXO39 FGFR2 FHL3 FIP1L1 FKBP1B FKBP4 FRMD4B FSCN2 FUNDC1 FXR1 G3BP2 GABARAPL2 GADL1 GALNT9 GCC2 GCSH GET1 GFI1 GIPC3 GLT8D1 GLTP GNAO1 GNG10 GPAT3 GPC3 GPR19 GPR85 GPX2 GRAMD2B GRIA2 GRTP1 GSTO1 GTPBP10 HACD1 HAT1 HIBADH HNF1B HSF5 HSPA12A HSPA4L HSPE1 HYDIN HYPK IER3IP1 IFT20 IFT52 IFT54 IGSF5 IK IMMT INPP5F IQUB IRX2 ISCA2 ITPA IWS1 JPT1 KCNA3 KCNAB2 KCNJ2 KCNK1 KCNMA1 KCNQ2 KHDRBS3 KIAA0232 KIAA0408 KIAA1210 KIF16B KIF1A KIFAP3 KLHL33 KMT2C KRR1 LAMTOR3 LARS1 LDB3 LDHA LDHB LEKR1 LHFPL4 LHFPL5 LHX3 LIAS LNPK LNX1 LPGAT1 LRGUK LRRN1 LRTM2 LRTOMT LSAMP LTA4H LYPLA2 LYST MAD2L2 MAP1A MAP1B MARCHF5 MBIP MCUB MDH1 ME1 MED21 METTL14 MFSD1 MICOS10 MLEC MLF2 MMD MORN5 MPC1 MPST MPV17L2 MPZL3 MRPL19 MRPL27 MRPL28 MRPL34 MRPL35 MRPL57 MRPS18C MRPS27 MRPS6 MSMO1 MTCH2 MTCL3 MTFR1L MTMR9 MTSS1 MTX2 MUC13 MYCBP MYO3B MYO6 MYO7A MYT1 MZT1 NAE1 NAPB NBEAL1 NCKAP5 NDUFA1 NDUFA10 NDUFA13 NDUFA5 NDUFA6 NDUFA7 NDUFAF4 NDUFAF7 NDUFB1 NDUFB2 NDUFB5 NDUFB6 NDUFB7 NDUFB8 NDUFS1 NDUFS3 NDUFS5 NDUFS6 NDUFS7 NDUFV2 NECAB3 NEDD4 NELFA NELFCD NELL1 NEURL1 NEXMIF NFASC NIF3L1 NINJ1 NKAP NMB NME1 NPHP3 NPTN NRXN3 NSG2 NT5C3B NTM NTPCR OAT OCM ODAD2 ODAD4 OLA1 OLFM1 OPCML OSBPL11 OSBPL1A OSBPL8 OSCP1 OTOF OTOG OTUD7A P2RX6 PACRG PAICS PAK3 PANK2 PARP1 PAX2 PCDH20 PCDH9 PCID2 PCLO PCP4 PCSK2 PCSK5 PDE1C PDE4D PDHA1 PFDN2 PFKL PFKP PGM2L1 PGRMC1 PGRMC2 PHF14 PITPNM2 PJVK PKIG PLEKHB1 PLS1 PLS3 PLSCR5 PMM2 PMP22 PMPCB PNN PODXL2 POLDIP2 POLR2E POLR2J PPFIBP2 PPID PPP1R14D PPP1R7 PPP2R5E PRDX3 PRELID1 PRKAR1B PSD3 PSMA1 PSMA3 PSMA4 PSMA6 PSMB1 PSMB3 PSMC2 PSMC3 PSMD12 PSMD9 PSME3IP1 PTBP3 PTGES3 PTK2 PTN PTPN3 PTPRQ PTPRT PTPRZ1 PYGB RAB11A RAB11FIP4 RAB15 RAB3IP RAB5A RAB6A RAB8A RABL6 RALGPS2 RALY RAMAC RASAL2 RASD2 RASL11B RBBP4 RBFOX2 RBM24 RBM38 RFC5 RGS12 RGS7 RIC1 RIMBP2 RNF103 RNF123 RNF2 RNF220 RNF224 ROGDI ROPN1L RPA3 RPGR RPL22L1 RPL38 RPS6KA5 RRAD RSPH1 RSPH9 RSPO3 RTF1 SCAMP3 SCG2 SCG3 SCLT1 SCN3B SCOC SDHAF4 SDK1 SDR42E2 SELENOK SELENOS SEMA6D SERPINI1 SF3A1 SFXN3 SGCB SH3GL2 SH3GLB2 SHANK2 SHTN1 SIPA1L2 SKOR2 SLC17A5 SLC17A6 SLC17A8 SLC25A22 SLC35A4 SLC35G1 SLC38A1 SLC4A8 SLC7A14 SLC9A7 SLC9A9 SMARCE1 SMDT1 SMPX SNAP91 SNF8 SNRPD3 SOD1 SOD2 SPAG1 SPECC1 SPEF2 SPG7 SPOCK3 SQSTM1 SRD5A1 SREBF2 SRSF5 SRSF7 ST13 ST8SIA6 STARD10 STK39 STRBP STXBP5L SUGT1 SYF2 SYN3 SYNGR1 SYNRG SYS1 SYT14 TAB1 TAFA1 TANC2 TBC1D14 TBC1D19 TBCA TBL2 TCP1 TEKT1 TFPI THOC7 TIAL1 TIMM17A TIPE1 TJAP1 TM2D2 TMBIM4 TMC1 TMCC2 TMED7 TMEM106B TMEM117 TMEM120A TMEM185A TMEM229B TMEM254 TMEM255B TMEM35A TMEM50A TMEM53 TMEM60 TMIE TMPRSS3 TMPRSS7 TMTC3 TMX2 TOGARAM1 TOM1 TOX2 TRAFD1 TRAPPC2L TRAPPC4 TRAPPC6B TRIB2 TRIB3 TRMT61A TSPAN13 TSPAN15 TTC7A TTYH3 TUSC3 TVP23B TWF1 TWF2 TXNDC15 UBAC2 UBE2D1 UBXN2A UNC50 UQCR10 UQCR11 UQCRB UQCRC2 UQCRQ USH1C USH2A USP10 USP33 USP46 VAMP2 VAMP4 VAPA VMA12 VMP1 VPS33A VTI1A WASHC3 WDR89 WSCD2 XIRP2 XKRX XPO5 XRN2 YIPF1 ZBBX ZC3H11A ZCCHC17 ZMYND10 ZMYND12 ZNF385B ZNF706

Column: NIHMS1839197-supplement-3.xlsx-Table_S2_Figure_7C-Unnamed_15
Caption: (Figure 7B). Gene expression dynamics clustered into four significantly different groups (Figure 7C and **Table S2**)
Genes (19): BRD3 CAPRIN1 CDC50A CLSTN1 CTBS CTSC DHRS7B LAMP1 LGMN LRPAP1 MAN2B2 PRSS35 RPL27 RPL30 RPS11 RPS19 SMC3 SPTSSB ZC3H10

Column: NIHMS1839197-supplement-3.xlsx-Table_S2_Figure_7C-Unnamed_20
Caption: (Figure 7B). Gene expression dynamics clustered into four significantly different groups (Figure 7C and **Table S2**)
Genes (18): EBF3 HES5 HEYL ID1 IRF6 LITAF NFIB SALL3 SMARCC1 SOX10 SOX8 SOX9 TCF12 TCF3 ZBTB20 ZFHX4 ZHX3 ZNF423

Column: NIHMS1839197-supplement-3.xlsx-Table_S2_Figure_7C-Unnamed_25
Caption: (Figure 7B). Gene expression dynamics clustered into four significantly different groups (Figure 7C and **Table S2**)
Genes (18): ARID4B ATF3 EGR1 ETV5 FOS FOXO3 HEY1 HOPX ID2 ISL1 JUN MAFF MYC NR4A3 SOX5 TGIF1 TSC22D1 XBP1

Column: NIHMS1839197-supplement-3.xlsx-Table_S2_Figure_7C-Unnamed_30
Caption: (Figure 7B). Gene expression dynamics clustered into four significantly different groups (Figure 7C and **Table S2**)
Genes (10): ATOH1 BACH2 EBF1 GATAD1 JARID2 KLF12 NFATC3 NFIA NSD2 THAP5

Column: NIHMS1839197-supplement-3.xlsx-Table_S2_Figure_7C-Unnamed_35
Caption: (Figure 7B). Gene expression dynamics clustered into four significantly different groups (Figure 7C and **Table S2**)
Genes (59): ARID5B ATF4 ATF6 BAZ2B BCL11A CARHSP1 CDC5L CEBPG CERS5 CREM CSDE1 DNAJC2 E2F6 GFI1 HIC2 HLF HMG20B HMGB2 HMGB3 HMGXB4 HSF2 IKZF2 IRF2 IRX2 KLF13 KMT2C LCOR LCORL LHX3 MLX MTF1 MYT1 NFYC PAX2 PBX1 POU2F1 RARB RFX3 SALL1 SIX1 SMARCE1 SREBF2 SUB1 TADA2A TBX3 TERF2 THAP4 TOX2 TULP4 VEZF1 YBX1 YBX3 ZFP91 ZMIZ1 ZNF410 ZNF516 ZNF555 ZNF639 ZNF644

Column: NIHMS1839197-supplement-3.xlsx-Table_S2_Figure_7C-Unnamed_40
Caption: (Figure 7B). Gene expression dynamics clustered into four significantly different groups (Figure 7C and **Table S2**)
Genes (10): ARNT BCL6 CREB5 ESRRG FOXP1 NFAT5 SMAD1 SSRP1 TUB ZNF827

Column: NIHMS1839197-supplement-3.xlsx-Table_S2_Figure_7C-Unnamed_45
Caption: (Figure 7B). Gene expression dynamics clustered into four significantly different groups (Figure 7C and **Table S2**)
Genes (9): CDC14A COL11A1 COL9A1 GJB2 GJB6 OTOA OTOGL SOX10 TECTA

Column: NIHMS1839197-supplement-3.xlsx-Table_S2_Figure_7C-Unnamed_50
Caption: (Figure 7B). Gene expression dynamics clustered into four significantly different groups (Figure 7C and **Table S2**)
Genes (6): CIB2 ELMOD3 LOXHD1 MYH9 RDX TMC2

Column: NIHMS1839197-supplement-3.xlsx-Table_S2_Figure_7C-Unnamed_55
Caption: (Figure 7B). Gene expression dynamics clustered into four significantly different groups (Figure 7C and **Table S2**)
Genes (32): ACTG1 ADGRV1 AIFM1 CDH23 CLRN1 DIABLO EPS8 EPS8L2 ESPN EYA4 GIPC3 GRXCR1 HARS1 HOMER2 KARS1 LHFPL5 LRTOMT MYO6 MYO7A OTOF PCDH15 POLR1C POLR1D PTPRQ SIX1 SLC17A8 SMPX TCOF1 TMC1 TMIE TMPRSS3 USH2A

Column: NIHMS1839197-supplement-3.xlsx-Table_S2_Figure_7C-Unnamed_60
Caption: (Figure 7B). Gene expression dynamics clustered into four significantly different groups (Figure 7C and **Table S2**)
Genes (7): CABP2 CLIC5 HSD17B4 MYO3A OTOG SLC26A4 USH1C

Column: NIHMS1839197-supplement-4.xlsx-Table_S3_Figure_7F-Figure_7F_SC_striolar_Type_I_HC_Differential_expressed_genes_transcription_factors_deafness_genes
Caption: 7E. We identified four significantly different groups of dynamically regulated genes (Figure 7F and **Table S3**)
Genes (162): ACBD7 ACTB ADGRG6 AGPAT3 AGR3 AGRN ALDH1A3 ANGPTL1 ANTXRL ANXA2 APLP2 APP ARHGEF28 B4GALT4 BRD3 BRICD5 BSG BTG1 CCDC80 CD151 CDC50A CDH2 CDO1 CERS4 CGNL1 CLCA2 CLDN1 CLDN9 CLSTN1 CNN3 CNP COBLL1 COL11A1 COL14A1 COL4A4 COL8A2 COL9A1 COLEC12 COMT CPAMD8 CSRP2 CTBS CTSC CTSV CYP1B1 CYP2D6 DDIT4 DHRS7B DKK3 DNAJC3 DSG2 DUSP6 EFHD1 EGFL6 EGR1 EHD3 EPAS1 EPCAM EZR F3 FADS2 FLNB FRZB FSTL1 GAS2 GGT1 GIGYF2 GJB2 GJB6 GPR37L1 GSN GSTA2 HEG1 HES5 HEYL HHATL HSP90B1 HTRA1 ID1 ID2 IFITM3 IGFBP7 ITGA2 ITGA6 ITGB8 JAG1 KCNJ16 KRT19 KRT7 LAMP1 LAMP2 LCAT LGMN LPAR1 LRPAP1 MATN4 MDK MLC1 MMP2 MPZL2 NDRG1 NFIB NMRAL1 NOTCH1 OTOA OTOGL OTOL1 OTOP1 P4HB PAK1 PAQR8 PCDHGC3 PDGFRL PDIA4 PLD1 PLIN2 PLOD2 POF1B PRSS35 PSAP PTPRF PTTG1IP QKI RAB4A RBBP8 S100A6 SALL3 SCG5 SCRG1 SEMA6D SERPINE2 SERPINF1 SERPINF2 SESN1 SF3B3 SH3BGRL SLC1A3 SLC35F1 SMARCC1 SMOC2 SORL1 SOX10 SOX8 SOX9 SPARC SPECC1L SPRY1 SPRY2 SULF2 SYNE2 SYNM TECTA TGFB2 TIMP2 TMEM123 TMSB4X UACA UXS1 VCAN WLS ZBTB20 ZHX3

Column: NIHMS1839197-supplement-4.xlsx-Table_S3_Figure_7F-Unnamed_5
Caption: 7E. We identified four significantly different groups of dynamically regulated genes (Figure 7F and **Table S3**)
Genes (232): ACBD3 ACOT8 ACTR3 ADAMTS12 ADH5 AKR1A1 ANKRD60 AP1B1 AP3M2 ARMC2 ARRDC1 ASS1 ATOH1 BAG3 BAG5 BCL2 BEGAIN BTG2 C1QTNF4 CACNB2 CALB2 CAPRIN1 CCDC13 CCDC167 CCDC88C CCNJ CD47 CDC42EP4 CDKL1 CEP170 CFAP251 CHURC1 CLK1 CLRN1 COG2 CPSF3 CREBL2 CRIP2 CRYZL1 CSGALNACT2 CSRNP3 CSTF2 CTHRC1 CTSH CUTA DARS1 DCAF12 DCAF13 DCK DCLK2 DDX41 DLK2 DNAJB12 DRC9 DTD1 DUSP1 DUSP14 EHD4 EIF4E2 ELP2 EML5 ENOPH1 EPB41 ESD EXOSC8 FAF2 FAM168A FASTKD4 FDFT1 FKBP1B FNDC3A FRMD4B GALNT9 GCSH GET4 GGCT GORASP2 GRXCR1 GTF2A2 GTF2F2 HARS1 HIPK3 HMGB3 HPCAL1 HSPA2 HSPB9 HVCN1 HYOU1 IDI1 IFT38 IGSF21 ITPK1 JAG2 JUP KCNA4 KCNH7 KCNJ2 KCTD7 KLF12 KSR1 L3HYPDH LAMTOR5 LANCL2 LDAF1 LEKR1 LINGO3 LNPK LNX1 LRRC73 LYAR LZTR1 MALSU1 MAP3K19 MAPRE1 MARCHF5 MARCKS MED10 MED12L MED27 METTL14 MGMT MIEF1 MISO1 MLF1 MMS19 MSANTD4 MTCL2 MTPN NACA NAV2 NCAM1 NECAB3 NEXMIF NFASC NFIA NFKBIA NFU1 NHLRC2 NIF3L1 NMD3 NME3 NMS NOL11 NR4A3 NRG4 NSG1 NTM NUP62 OCIAD1 OGFOD3 ORMDL1 PAX2 PCP4 PDHA1 PGM2 PGRMC2 PITPNB POLR1D POMGNT2 PRPF8 PSD3 PSMD9 PWP1 RAC3 RBM19 RBM25 RDX RHBDD2 RIMS2 ROBO1 RPL12 RPL30 RTCA RUNX1T1 SARNP SDK1 SEPTIN8 SETD7 SF3A3 SFXN3 SIKE1 SIPA1L2 SLC17A5 SLC25A32 SLC25A39 SLC35B1 SLITRK4 SMARCB1 SMC3 SOCS3 SPTSSB SSBP2 ST3GAL6 STARD5 STMN1 STT3A TANC2 TBC1D14 TBL2 TEKT1 TEKT4 TFG TGFBRAP1 TGIF1 THBS1 TJP1 TMEM132B TRAFD1 TRUB1 TSPAN13 TSPAN5 TTC8 TWF1 TXNDC9 TYW1 UBR3 UCHL1 UGDH USB1 VAPB VGLL4 VHL VOPP1 VSIG10L WDR89 YPEL5 ZBBX ZCCHC17 ZDHHC13 ZDHHC7 ZFYVE21 ZNF516

Column: NIHMS1839197-supplement-4.xlsx-Table_S3_Figure_7F-Unnamed_10
Caption: 7E. We identified four significantly different groups of dynamically regulated genes (Figure 7F and **Table S3**)
Genes (898): AARSD1 ABCA3 ABCA5 ABCF2 ACADL ACAT1 ACO2 ACOT13 ACOT7 ACP1 ACSL4 ACTR1A ACTR6 ADAT2 ADCY3 ADGRV1 ADIPOR1 ADPRH ADPRHL1 AFDN AFTPH AGBL4 AHSA1 AIFM1 AIMP1 AIMP2 AK1 AK2 AK8 AKAP9 AKNAD1 AKT3 ALDH9A1 AMER3 ANAPC13 ANAPC4 ANKMY2 ANKRD24 ANKRD46 ANP32A AP2A2 AP3B2 AP3D1 AP3S1 AP3S2 APBA1 API5 APOO ARFRP1 ARHGAP17 ARL13B ARL14EP ARL2BP ARL6 ARL6IP1 ARL6IP4 ARL6IP5 ARMC1 ARPC3 ARPC4-TTLL3 ARPC5 ARPP19 ASNS ATG3 ATP1A1 ATP1B1 ATP2B2 ATP5F1C ATP5IF1 ATP5MC1 ATP5MC3 ATP5MF ATP5MJ ATP5MK ATP5PB ATP5PD ATP6V0A1 ATP6V0B ATP6V0C ATP6V0D1 ATP6V0E2 ATP6V1B2 ATP6V1C1 ATP6V1E1 ATP6V1G1 ATP6V1H ATP8B1 AVL9 B4GALNT3 BAALC BAG2 BAIAP2L2 BAZ1B BAZ2B BBIP1 BBOX1 BBS5 BCL7A BDNF BEND7 BMP2 BORCS7 BORCS8 BRD7 BRSK2 BTBD10 BTF3 BUD31 C15orf61 C1QBP C22orf39 CA9 CABP1 CACFD1 CACNA1D CADM2 CALM1 CALM2 CALML4 CARHSP1 CAST CASZ1 CBY1 CCDC107 CCDC177 CCDC25 CCDC39 CCDC43 CCDC90B CCSER1 CCT2 CCT4 CCT6A CCT7 CCT8 CCZ1 CDCP2 CDH23 CDK5RAP2 CDKL2 CEBPZ CERKL CERS5 CETN2 CFAP126 CFAP144 CFAP20 CFAP43 CFAP44 CFAP52 CFAP61 CHGA CHGB CHMP3 CHN1 CHRNA1 CHRNA10 CHST8 CHST9 CIB3 CIRSR CITED4 CKB CLCN1 CLINT1 CLN6 CLRN2 CLTA CLTB CLXN CMTM4 CNIH1 CNKSR2 COA3 COL13A1 COMMD4 COMMD9 COPS2 COPS9 COQ2 COQ6 COQ7 COQ9 COX19 COX20 COX4I1 COX5A COX6C COX7A2 COX7B COX7C COX8A CPEB4 CRABP1 CREG2 CRNKL1 CRYBA4 CSPP1 CUL1 CXCL14 CYB5B CYCS DACH2 DAW1 DCLK1 DDRGK1 DDX1 DDX19B DDX31 DDX49 DECR2 DENR DERA DIXDC1 DLG2 DNAAF11 DNAAF6 DNAH5 DNAI1 DNAI2 DNAJA1 DNAJA4 DNAJB13 DNAJB14 DNAJB6 DNAJC12 DNAJC15 DNAJC5B DNAL4 DNER DNPEP DOCK3 DOHH DOLPP1 DOT1L DPCD DPF3 DPH3 DPP7 DPY30 DRC1 DRC11 DRC8 DRG1 DTNBP1 DTWD1 DUSP19 DYDC1 DYNLL2 DYNLRB1 DYNLT1 DYNLT2B DYNLT3 EAPP EBAG9 ECI1 EFCAB10 EFHC1 EIF1B EIF2B2 EIF2B3 EIF2S3 EIF3D EIF3I EIF4EBP1 ELAVL1 ELFN1 ELMOD1 ELOVL2 ELOVL4 EMC7 ENDOG ENTREP1 EPS15 EPS8 EPS8L2 ERC2 ERICH3 ERP29 ESPN EXOC1 EXOC1L EXOC7 EXOSC1 EXOSC2 EXOSC7 EYS FAM107A FAM107B FAM168B FAM169A FAM32A FAM3C FBRSL1 FBXO22 FBXO32 FDPS FEZ2 FGF10 FGFR1OP2 FGFR2 FIP1L1 FKBP1C FKBP4 FKBP7 FMR1 FSCN2 FUBP1 FUNDC1 FXR1 G3BP2 GABARAPL2 GAL3ST1 GATAD1 GCC2 GEMIN2 GET1 GFI1 GFM1 GIPC3 GLB1L2 GLRX3 GLT8D1 GLTP GMPPB GNAI2 GNAO1 GNG10 GPAT3 GPATCH11 GPC3 GPN2 GPS1 GPX2 GRAMD1C GRIA2 GRTP1 GSTO1 GTF2A1 GTPBP10 GTPBP4 H2AZ1 HAT1 HCN1 HDHD3 HEATR5A HIBADH HIPK2 HLCS HMG20B HMGN5 HMOX2 HNRNPM HPS3 HSPA4L HSPD1 HSPE1 HYPK IFT20 IFT22 IFT27 IFT46 IFT52 IFT54 IFT57 ILF2 IMMT INPP5F IP6K2 IQCK IQUB IRX2 ISCA1 ISCA2 ISL1 ITPA IWS1 JPT1 KCNA10 KCNAB2 KCNB2 KCNK1 KCNQ2 KHDC4 KHDRBS3 KIAA0408 KIAA0513 KIAA1191 KIAA1210 KIAA1549 KIAA1958 KIF1A KIF5B KIFAP3 KLHDC2 KLHL33 KRR1 LAMTOR3 LARS1 LDB3 LEPROTL1 LHFPL4 LHFPL5 LHX3 LIAS LMO1 LOXHD1 LPGAT1 LPIN2 LRGUK LRRC18 LRRN1 LRTM2 LRTOMT LSAMP LYPLA2 LYSMD2 MACROH2A1 MAD2L2 MAN2B2 MANF MAP1B MAP1LC3A MAP2K5 MAP4 MAPK6 MAPK8IP3 MAPK9 MATR3 MBIP MCOLN3 MCRIP1 MCTS1 MCUB MDH1 MDH2 ME1 MED21 MFSD1 MGAT4C MICOS10 MICOS13 MIEN1 MINDY4B MKKS MKRN1 MKS1 MLEC MLF2 MLST8 MMD MORN5 MPC1 MPP2 MPST MPV17L2 MPZL3 MRPL19 MRPL27 MRPL28 MRPL32 MRPL33 MRPL34 MRPL35 MRPL42 MRPL47 MRPL51 MRPL57 MRPS11 MRPS18C MRPS27 MRPS6 MSMO1 MTCH2 MTCL3 MTFR1 MTFR1L MTMR14 MTMR9 MTSS1 MTX2 MYC MYCBP MYO16 MYO3B MYO6 MYO7A MYT1 MZT1 NAA20 NAE1 NAPB NBEA NBEAL1 NCBP2 NDFIP1 NDUFA1 NDUFA10 NDUFA13 NDUFA5 NDUFA6 NDUFA7 NDUFAF4 NDUFAF7 NDUFB1 NDUFB2 NDUFB5 NDUFB6 NDUFB7 NDUFB8 NDUFS1 NDUFS3 NDUFS5 NDUFS6 NDUFS7 NDUFV1 NDUFV2 NECAP1 NEDD4 NELFCD NELL1 NEURL1 NHERF2 NINJ1 NKAP NME1 NME2 NME5 NME7 NMNAT2 NMRK2 NOL8 NONO NOP16 NPTN NREP NRXN3 NSG2 NT5C3B NTPCR NUCKS1 NUDT16L1 NUDT7 NXN OAT OAZ1 OCM ODAD2 ODAD4 OGFOD1 OLA1 OLFM1 OPCML OPTN OSBPL11 OSBPL1A OSBPL8 OSCP1 OTOF OTUD7A P2RX6 PABPC1 PACRG PAFAH1B2 PAICS PAIP1 PAK3 PALLD PANK2 PARP1 PARP6 PCDH15 PCDH20 PCDH9 PCID2 PCLO PCYOX1L PDHB PDRG1 PES1 PEX10 PFDN2 PFKL PGAM1 PGD PGLS PGM2L1 PGRMC1 PHYH PICK1 PIERCE1 PIGY PJVK PKIG PLCXD3 PLS1 PLS3 PLSCR5 PMM2 PMPCB PNN PODXL2 POLDIP2 POLR2E POLR2J POMP POP5 PPA2 PPID PPP1CB PPP1R14D PPP1R7 PPP2CA PPP2R5E PRDX3 PRELID1 PRKAR1B PRMT9 PSMA1 PSMA2 PSMA3 PSMA4 PSMA6 PSMA7 PSMB1 PSMB2 PSMB3 PSMC3 PSMC5 PSMC6 PSMD12 PSME3 PSME3IP1 PTBP1 PTBP3 PTGES2 PTGES3 PTPN3 PTPRQ PTPRZ1 PXMP4 RAB11A RAB11FIP1 RAB15 RAB36 RAB3IP RAB5A RAB8A RABL6 RALGAPA2 RALGPS2 RALY RAMAC RARB RAVER2 RBBP4 RBFOX2 RBFOX3 RBKS RBM24 RBM38 RBM5 RERG RETREG3 REXO2 RFC5 RGS12 RGS2 RIMBP2 RNF123 RNF220 RNF224 RNPS1 ROCK1 ROGDI ROPN1L RPA3 RPE RPGR RPL22L1 RPL27 RPL27A RPL38 RPL7L1 RRAD RRAGA RSBN1L RSPH1 RSPH9 RSRC1 RSU1 RTF1 SAYSD1 SCAMP3 SCG3 SCHIP1 SCN3B SCN5A SCOC SDCBP SDF4 SDHAF3 SDHAF4 SDR42E2 SEC13 SEH1L SERPINI1 SF3A1 SGCB SGF29 SGPP2 SH2D4B SH3BGRL3 SH3GL2 SH3GLB2 SHANK2 SHTN1 SIK1 SKIC8 SLC17A6 SLC17A8 SLC25A22 SLC35A4 SLC4A8 SLC7A14 SLC7A6OS SLC9A7 SLC9A9 SMAP2 SMARCE1 SMDT1 SMIM20 SMIM5 SMPX SMTNL2 SNAP91 SNAPC5 SNF8 SNRPD1 SNRPD3 SNRPF SNX12 SOD1 SPATA6 SPG7 SPRYD7 SQLE SRD5A1 SREBF2 SRGAP1 SRSF5 SRSF7 ST13 STARD10 STARD4 STAU1 STK32A STK39 STRAP STRBP SUGT1 SYF2 SYN3 SYNGR1 SYNRG SYS1 SYT14 TAB1 TBC1D19 TBCA TBL1XR1 TCHP TCP1 TDRD3 TESC TEX30 TFPI THAP4 THAP5 THOC5 THOC7 THRAP3 TIAL1 TIMM10 TIMM17A TIMM22 TIMM23B TIPE1 TJAP1 TLL2 TM2D2 TM2D3 TMBIM4 TMC1 TMC2 TMED7 TMEM106B TMEM106C TMEM117 TMEM138 TMEM183A TMEM185A TMEM229B TMEM254 TMEM255B TMEM35A TMEM50A TMEM53 TMEM60 TMEM9 TMEM9B TMIE TMPRSS3 TMPRSS7 TMTC3 TMX2 TNIP1 TOM1 TOX2 TPI1 TPM1 TRA2A TRAPPC2L TRAPPC4 TRAPPC6B TRIAP1 TRIB2 TRIB3 TRMT61A TSPAN15 TSPO TTC12 TTC28 TTC7A TTYH3 TUBB4B TUBG1 TVP23B TWF2 TXNDC15 UBAC2 UBE2B UBE2D1 UBE2J2 UBE2L3 UBE2T UBTD2 UCHL5 UQCR10 UQCR11 UQCRB UQCRC1 UQCRC2 UQCRQ UROD UROS USH2A USP10 USP16 USP33 VAMP4 VAPA VIM VMA12 VMP1 VPS25 VPS29 VPS33A VPS72 VTI1A WAC WASHC3 WBP2 WBP4 WDFY2 WSCD2 XIRP2 XPNPEP1 XRN2 YBX1 YBX3 YIPF1 YPEL1 YRDC YWHAB ZC3H10 ZC3H11A ZCRB1 ZDHHC3 ZFAND4 ZFYVE19 ZMPSTE24 ZMYND10 ZMYND12 ZNF385B ZNF639 ZNF706 ZSWIM7

Column: NIHMS1839197-supplement-4.xlsx-Table_S3_Figure_7F-Unnamed_15
Caption: 7E. We identified four significantly different groups of dynamically regulated genes (Figure 7F and **Table S3**)
Genes (103): ABLIM2 ACKR4 ACSM5 ADAMTS3 ALDH6A1 AMPH ANKH ATP13A5 ATP23 ATP6V0E1 B3GLCT CA7 CABP2 CD82 CDH4 CDH6 CDK14 CENPX CEP112 CHRNA9 CIB2 CLIC5 CLIP4 CPZ CRBN DBF4B DCBLD1 DENND5B DHRS3 DISP3 DMD DPYSL3 DSCC1 DYNC2I1 EEPD1 EIF3A ENPP4 ESYT2 ETNPPL EYA1 FAIM2 FGF3 FSTL4 GAREM1 GPR78 HAPLN4 HMBOX1 IGHMBP2 IPO13 IQGAP2 ITM2B KCNAB1 KCNQ5 KIF16B KIF18A LACTB2 LBH LDHA LDLRAD1 LGALSL LMBRD1 LMO7 LTK MGAT4B MYO3A MYO9B NEBL NKAIN4 NR1D2 NRG3 OMA1 OSBPL6 PARP16 PCBP2 PDLIM1 PENK PID1 PPM1K PPP1R1C RDH12 RORA RPP25 RXRA SAMD11 SGK1 SLC16A7 SLC26A4 SLF1 SMIM11 SPATS2L SULF1 SYT12 TAFA4 TMCC2 TMEM108 TNC TNNC2 TPD52L1 TUSC3 UGGT1 UTRN WDR1 ZMAT4

Column: NIHMS1839197-supplement-4.xlsx-Table_S3_Figure_7F-Unnamed_20
Caption: 7E. We identified four significantly different groups of dynamically regulated genes (Figure 7F and **Table S3**)
Genes (26): EBF3 EGR1 FOS HES5 HEY1 HEYL ID1 IRF6 JUN LITAF NCOR2 NFIB NSD2 REST SALL3 SMARCC1 SOX10 SOX5 SOX6 SOX8 SOX9 TCF12 TCF3 ZBTB20 ZFHX4 ZHX3

Column: NIHMS1839197-supplement-4.xlsx-Table_S3_Figure_7F-Unnamed_25
Caption: 7E. We identified four significantly different groups of dynamically regulated genes (Figure 7F and **Table S3**)
Genes (10): CREM HOPX ID2 KLF13 MAFF MITF NR4A3 TGIF1 TSC22D1 ZNF143

Column: NIHMS1839197-supplement-4.xlsx-Table_S3_Figure_7F-Unnamed_30
Caption: 7E. We identified four significantly different groups of dynamically regulated genes (Figure 7F and **Table S3**)
Genes (12): ATOH1 BACH2 GATAD1 HMGB3 JARID2 NFIA PAX2 PIAS2 SALL1 YBX1 YBX3 ZNF407

Column: NIHMS1839197-supplement-4.xlsx-Table_S3_Figure_7F-Unnamed_35
Caption: 7E. We identified four significantly different groups of dynamically regulated genes (Figure 7F and **Table S3**)
Genes (14): ARID5B ATF3 CREB5 HIC2 HMGXB4 KLF12 MYC MYT1 NFATC3 SIX2 TADA2A TERF2 ZMIZ1 ZNF516

Column: NIHMS1839197-supplement-4.xlsx-Table_S3_Figure_7F-Unnamed_40
Caption: 7E. We identified four significantly different groups of dynamically regulated genes (Figure 7F and **Table S3**)
Genes (35): ARNT BCL11A CARHSP1 CERS5 DNAJC2 GFI1 HLF HMBOX1 HSF2 IKZF2 IRX2 ISL1 KMT2C LCOR LHX3 MLX NFAT5 NFYC NR1D2 PBX1 PPARD RARB RXRA SMAD1 SMARCE1 SREBF2 THAP4 THAP5 TOX2 TUB TULP4 ZBTB38 ZFP91 ZNF555 ZNF639

Column: NIHMS1839197-supplement-4.xlsx-Table_S3_Figure_7F-Unnamed_45
Caption: 7E. We identified four significantly different groups of dynamically regulated genes (Figure 7F and **Table S3**)
Genes (11): CDC14A COL11A1 COL9A1 GJB2 GJB6 OTOA OTOG OTOGL REST SOX10 TECTA

Column: NIHMS1839197-supplement-4.xlsx-Table_S3_Figure_7F-Unnamed_55
Caption: 7E. We identified four significantly different groups of dynamically regulated genes (Figure 7F and **Table S3**)
Genes (28): ACTG1 ADGRV1 AIFM1 CDH23 CLRN1 DIABLO EPS8 EPS8L2 ESPN GIPC3 GRXCR1 HARS1 HOMER2 LHFPL5 LOXHD1 LRTOMT MYO6 MYO7A OTOF PCDH15 PTPRQ SLC17A8 SMPX TMC1 TMC2 TMIE TMPRSS3 USH2A

Column: NIHMS1839197-supplement-4.xlsx-Table_S3_Figure_7F-Unnamed_60
Caption: 7E. We identified four significantly different groups of dynamically regulated genes (Figure 7F and **Table S3**)
Genes (8): CABP2 CIB2 CLIC5 EYA1 MITF MYO3A SLC26A4 TNC
